Paper: PMC11252085
Source: Rummagene, which extracts columns of genes from supplementary tables. Genes are given as human symbols even where the study used another organism, and not in the table's order.

Column: 41587_2023_1934_MOESM3_ESM.xlsx-Supplementary_Table_3-Unnamed_2
Genes (1835): PRRC2C, CKB, ADGRE2, EVL, PRSS16, MYO1G, RSAD2, ZNF677, TRAK2, PLAT, ASAH2B, TRIM65, SLC25A25, PPM1K, SEC62, NATD1, OAS2, LRP5, RECQL4, EEIG2, ZNF219, TBL1XR1, ABTB1, PTPRN2, HYI, SLC39A11, MYCBP2, SLC67A1, GFI1, SETD7, SEC24D, RUNX1T1, UPB1, PACSIN3, IGF2R, SAMD8, UBXN2A, ZNF354A, ULBP1, MMP11, ETS1, MANF, STXBP3, XPO1, SERPINB9, FBXO21, AFMID, NOL4L, PLEKHG7, PHGDH, MAST3, RB1, CAB39L, KCNIP2, SDF2L1, RIMBP2, TMEM87A, IGSF3, TAF3, DCHS2, SACK1D, TMED10, DKC1, FAM174B, CCNG2, EFCAB13, NFIX, UBE2K, TBC1D12, CHD4, FBN1, RCC2, TNFSF9, PHLPP2, CD276, HSPA4L, SLC12A9, C17orf58, TBPL1, ZNF165, ANKIB1, MCL1, SV2A, GNPTAB, RHEBL1, EXD2, MIS18BP1, RBM43, SNX4, TGIF1, FCRLA, CCS, IDH2, CLNK, NCKIPSD, NEURL4, ARHGAP17, AOC3, ADCY6, ELAC2, CRTC1, CCSER1, NUSAP1, MAT2A, PIK3R5, CST3, FNTA, PLXNB1, MTHFD1L, ENTPD4, C2orf42, GATA6, SP140, BACH1, LMAN1, BLNK, MRPS14, NR3C1, TMEM107, TSPAN32, ZCCHC14, ATG14, JOSD1, MEF2A, SALL3, PCDHGB3, DNMT1, RBL1, ATOSA, PRKCD, ALDOC, COLEC12, OGFRL1, ZNF829, PDIA6, MAPKAPK2, FAM169A, NABP1, IRF4, CERS6, KLF11, CLDN12, BAMBI, RSBN1, KIF1A, KIF24, SRPK1, LAPTM5, SPCS3, RPS28, NAPG, STRIP2, LCK, SOCS6, APBB1IP, SLC10A5, TXK, FBXL5, PPP1R13B, CDC25A, RGS12, MCCC1, SRI, ADAMTS16, NPEPL1, CYP26B1, BBS5, ZNF823, MZB1, GPR157, FRK, GPRC5A, FKBP11, C4BPB, SOCS3, EVC, FAM20C, BCAS4, MFN2, ABCA7, JDP2, JAM2, GFOD1, NHSL1, PEX11B, SLC2A1, HBEGF, TBX15, SLC12A4, KLHL25, SHROOM3, RIMKLA, TTLL12, PTPRJ, LMCD1, SLC15A2, KDM5B, MRPL57, ACVR1B, SMAP1, HEG1, NAGK, PERP, BSG, EIF5A2, PDGFA, GANAB, PSAP, CLSTN3, HYOU1, ORAI1, IRAK3, CR1L, ZNF681, ACTR2, PBX2, IFIT2, CDT1, CYP3A4, LYPLAL1, SKAP2, SEC61G, CD82, MAP3K9, SYVN1, ACAA1, TOB1, CHPT1, ZC3H12C, SLC5A6, LPCAT1, PTTG1, SLC5A3, MACF1, FABP3, HOXD1, ANP32B, PTGR1, BHLHE22, ARAP1, FSTL1, ZNF790, SOX5, METRNL, SAMHD1, DCP2, PITPNA, SOS2, BMP3, LAX1, WASL, PLTP, SND1, CLIC6, HSPA12A, CCDC167, OSTM1, APPBP2, NR4A2, IFITM3, NPNT, RAB22A, RNGTT, BCAT1, LAMA5, MARCKS, FKBP1A, TBX21, COL15A1, AIFM2, PCGF3, GALNT1, ESPNL, METAP1D, ZNF800, NDUFS5, NAALADL1, ALKBH2, LGALS3BP, EPB41, ENGASE, TOP1MT, ST7, SNCA, ITGAE, CCDC9, HID1, CIDEB, PLXNB2, AFF4, FOXP1, SLC38A1, IFT172, TTC23, ULK2, SYPL1, CCND3, ZNF625, OSBPL3, FYCO1, IL2RB, PPP1R11, DHX33, ICAM1, PNP, CDYL2, CD70, VPREB3, CROCC, PXN, EXOSC10, CCL22, NCKAP5, IQGAP2, SAXO4, EPS8, LIMD2, ARB2A, HIPK3, EHD4, PLAGL2, MEOX2, SBDS, FBXO28, MCTP1, VIM, ANK1, DNAJB11, RHPN1, PRKDC, SPARC, LIN7A, CAB39, EIF4E3, MYO1B, RBMS1, TGFBR2, CEP97, BLVRA, CAPG, MATR3, TK1, CLOCK, NECAP2, ARHGEF18, CCHCR1, ALDH7A1, SLFN12, XYLT2, TTLL4, SGK1, ZBTB4, INSR, ATAD2, MBD3, ALDH1L2, TCF4, AP1S2, FLT1, PFN2, GLT1D1, ORMDL3, RRBP1, EZH1, TAP2, ZNF154, RPS6KA5, REEP3, RTKN, DIMT1, TNRC6B, RSPRY1, ABHD2, SERPINE2, SPNS3, DDAH1, CSNK2A3, TGFBR3, SLC6A9, PRKCB, ADPRH, LRPPRC, PAX9, NCF4, PDE6G, PABPC1L, RCOR2, NPR1, PTDSS2, PURB, RBM15B, NUP54, ZNF608, ELF1, CRLF3, TRIM7, SDC4, PHF11, ITSN2, MAP1B, OR2T3, MLLT10, BLVRB, WDR43, IVD, NUB1, FKBP2, KIF13A, LIPH, SFXN3, PLIN3, VOPP1, GIT2, PRKD2, INPP5F, CCDC85C, RUNX3, HIF1A, PCK2, MTMR6, SATB2, DUSP14, EDEM1, TXNRD1, P2RY11, GTF2I, ZNF284, TGFBR1, ADAM19, TTC27, MKNK2, KIF3A, RFTN1, HOXC4, ZBTB32, TPBG, PLEKHO1, TTC39C, TAX1BP1, ZNF521, AXIN2, POLD1, E2F2, RHOD, FBXO34, HMSD, LHFPL2, SYBU, SH3BP5, PIGL, AP3M2, COL1A2, NOL8, TMEM167A, RBPMS2, MCEE, GAPDH, ZGLP1, NPL, TOM1L1, SLC12A5, TNPO2, RAB34, GPRC5C, ZBED8L, ALCAM, RAP1A, SFMBT1, DNA2, BOD1, RPS7, GSTP1, LMNA, SCP2, CNNM3, RIGI, TUFM, ASPH, PITX1, EXOSC2, CGN, PHACTR4, DUS3L, HSPA9, MAPK8IP3, HERPUD2, CD59, LONP1, ZFYVE9, CASP6, KIFC1, TTC8, MVP, RSL1D1, TRIP10, HSD17B11, SNX2, IDH1, GINS1, NPM3, GNG5, SNX20, SLC4A8, CEP152, PRSS22, KIAA0930, LETM1, AMOTL1, NDUFV3, TMX3, BICD2, LAMC1, ARRB1, NIN, WNT1, LTBP3, ZNF214, MOB3A, ADGRG1, CDKN1A, CD2AP, PPM1G, COL7A1, SH3BP5L, RAB3D, AMPD2, TRAF3IP2, RNASET2, CDCA7L, KLK1, TNFRSF21, GSAP, ATP2B1, NANS, STK38, LILRA4, UBE4A, UCHL1, IFI6, E2F5, PMPCA, MCM4, SLC3A2, PHKG2, C1orf115, MYLK, PTCD2, FBXW7, CD38, BUB1B, PDCD11, FXR1, ETS2, MBD4, GNG11, RGS2, RNF145, ERG, BTG3, PTBP2, CC2D2A, GALNT7, MGAT2, GPD1L, FGR, TMEM156, GSTM3, PPIB, NAT10, CREB1, SP4, MRPS10, CSF1, DOCK3, DBNDD1, HIGD1A, MB21D2, UBL3, WAC, ABCB9, BTK, EPM2A, NTN1, ZDHHC4, MTFR1L, FABP5, UBASH3B, GMPPB, RRP12, PDLIM2, NT5DC2, FCHO2, AIM2, TRAF4, DNAH17, PRICKLE2, FAM13A, AASS, WDR33, SH3BGRL3, GNS, ATXN7L1, DDHD1, AK4, UXS1, FNDC3B, RNF182, ACTL6A, LIN9, OAS3, DAAM1, ZNF629, C21orf91, DAPP1, PTPN6, ZNF606, GRIA1, GOLM1, HECTD2, LST1, GINS2, ZBTB47, INSIG2, GCNT2, NFKBIZ, APP, CCDC126, BACE1, PSPH, ADAMTSL1, DNAJC6, NRIP3, CFLAR, KCNN4, PARVG, ALDH3A2, LITAF, ACOT7, RUNX2, VEZF1, PI4K2A, CASD1, ITPR2, CMPK1, RRAS2, WDFY1, ASMTL, FARP2, ACTC1, PHF12, SOX4, PDGFRB, CPEB3, SOX11, IFI44, BNIP3L, SYNJ1, PTCH1, ALPK2, KIAA1217, TET3, PYCARD, GIMAP6, NUS1, ERMN, UROS, DCUN1D4, SH3RF1, PDHX, DCUN1D1, GOLGA4, ZNF528, S100A4, WDR3, SOD1, IGF2BP1, FUT8, LMO3, SPRED1, MINK1, LTBP4, SYNE3, PATL1, IL4I1, ANKRD50, CCND1, RPL37, PHLDA1, BMI1, TAF4, CXADR, CETP, STMN1, CPS1, CCDC88B, MLXIP, AKAP12, EGR2, ACAT1, SDHAF4, C1orf198, TAGLN, GDPD5, ARL2, YWHAB, PRKCZ, MNS1, EHD1, COLGALT1, L3MBTL3, SLCO4A1, PIK3R3, DGKD, PER2, ZNRF2, TUBB2B, BASP1, KLB, TRIB2, CAMSAP1, FNDC3A, NOL4, GLS2, CTHRC1, NDFIP1, SPRED2, KBTBD8, UBLCP1, MMP14, HSPH1, IL15RA, MYH2, DDOST, NACC2, ACACB, KCNA3, NPTX1, SERPINB10, STK10, GDAP1, TOX, SIX3, MRM1, CHMP4B, CPEB4, TMF1, BAZ2B, MYO1E, ACVR2B, AURKA, BCAR3, NLRP2, CSRNP3, AGO4, PHF19, LIPG, DENND4B, PMAIP1, GLRX, LAMB1, FAM114A1, FLVCR2, PIP5K1C, TAOK1, SMARCAD1, DPY19L3, KLHDC7B, SPTY2D1, POLRMT, HOXB9, HEY1, CBX2, ZFYVE26, WBP1L, DDX21, RPN2, CPD, TXNDC11, C2orf76, RPS26, CASP3, HK1, STX1B, FOSL1, VLDLR, KLF6, SLC27A3, SHF, ACER2, PREX1, MYO15B, COL9A3, SEC22B, CD47, SLC22A23, POLR3B, PRR5L, NUP210, MAFB, SMOC1, TPGS2, RRAGD, ADISSP, SLC7A11, RHOA, SEC11C, HECA, B4GALT1, LPIN2, TMEM135, ZNF202, LAMP1, NCAPD2, ARHGAP27, SENP1, LBR, STX7, ATP1A1, RHBDD2, RFC3, CNNM1, MUC13, FOXG1, PRKCH, TNFAIP1, LPP, PAQR8, PCDHGA6, OXER1, SSBP4, ALDH6A1, ANKRD13C, LMBR1L, GOSR1, GLIS3, ADAM10, MAP4K4, EEF1A2, WSB1, BIK, EIF4G1, HEATR1, ABHD8, RELL1, COCH, ITGA5, KRABD3, EML4, PKMYT1, GRHPR, EFNA1, TFR2, LAG3, ZNF470, LPGAT1, PXK, AP1S1, ERGIC2, SACS, RRM2, KHDRBS1, SYNE1, ZBTB34, EFCAB12, RAB11FIP4, LONP2, ANKRD52, ZDHHC18, CDCA7, ABHD6, GOT2, GPATCH8, PCDHA10, CLIP1, TMCC3, TOR1A, DOK3, ZNF234, UGGT1, SSTR3, DMC1, HEXIM1, KIF23, TJAP1, DOCK8, ABLIM1, HLA-B, GNB5, EHHADH, SAMD12, OXR1, POU6F1, RUVBL1, BAIAP2L1, SLC12A8, CNN3, SIRT1, CSNK1E, CTBS, KPTN, ESRP1, SGPL1, SLC25A17, KCNMB3, PTPN3, OSMR, CCDC78, TMEM216, DENND1A, SESTD1, PIK3C2A, RAB4A, ULK1, SEC61B, FGFR1, CD74, BMPR2, WDR12, ZNF594, THUMPD3, SOX9, HSPG2, STMN3, MCM5, CACUL1, NEDD4L, GNAQ, FCGR2A, CCNB1, ATG16L1, LRIG3, DCAF5, REST, BBC3, USP18, CDC34, ERP44, F11R, MEF2D, GCN1, CHAMP1, DLC1, CCDC152, TMOD1, SUPV3L1, BCAS1, ANKFY1, EIF4G2, CRK, YWHAH, CARD10, SQSTM1, RALGPS2, GYS1, WRN, TECPR1, TTYH3, FAM107B, NR1H3, PDE12, SMARCA2, SLC16A10, CAPN1, TNKS2, AMPD3, OTUD1, TNFSF10, FBXO8, MOB1B, CREBZF, L3MBTL2, TLL1, SPOPL, ETNK1, UTRN, CALR, CARD6, TICAM1, SLC12A7, LMO7, PYROXD2, UMPS, MEF2C, ALAS1, RPS16, HAND1, POLR3D, STAG3, RALBP1, MTMR10, PIP4K2A, YTHDC1, POU2F2, MAPK6, TMSB4X, DLGAP5, TRIM3, IRF1, EMX1, MYBL2, ZMYM1, PHF10, PCDH8, SLC2A13, IDH3A, MCM2, ABL2, DNAJB2, NXF1, LTBR, MCM6, PDE6B, MRPS33, ELK4, RPL24, CAV1, GPR52, TBCD, STAM, MANBA, MYL9, NRXN3, PSIP1, GAS7, RNF213, DNAJA1, PLCXD2, HNF1B, PPM1A, DNMBP, FBXO31, ITGB2, UAP1, MEGF9, RAD51C, CMTM4, IMPDH1, PPP1R12A, ZFHX3, TIAM1, LRRC8C, OPLAH, GAB1, HGF, DDX49, SUZ12, RAB8A, VGLL3, HSP90B1, KCNK1, MYO5A, SPP1, EVI5, GATM, ASAP1, BAHD1, TRAF6, USP28, BIRC7, VPS37B, ELN, MKX, SAE1, SESN3, EPB41L2, SLC7A1, PDE4D, IRS2, IMPACT, CACNA1D, ATG5, ROBO3, TOR3A, ZNF518B, AGPAT5, KHSRP, CPXM1, C5orf24, RAB15, LLGL1, RNF180, RECK, CHFR, NOLC1, GPLD1, MAP10, HSD17B4, ZNF334, PAWR, TUBB2A, BRWD1, NOP56, TRAF1, GORAB, PKDCC, GRPEL1, DEK, ARHGEF11, PTGR3, SIPA1L1, CEBPG, LPAR5, HAS2, STOX2, ADCY1, ENTPD1, MRPL15, ZFYVE1, HK2, LINGO3, MX1, EXOC6, ZFAND5, CTNNA2, MYO19, DSC2, GMEB1, RPN1, TRAPPC2B, PUM2, C1QL3, HOXC6, ACADVL, SPCS1, KLF4, UGCG, LDHA, TRIM36, CNIH1, BEND4, VCF1, IFIT1, BMF, SYDE2, HSPA5, HERC6, DNAJA3, EPB41L1, SSTR2, DLEC1, DTX4, ZNF697, LRRC4C, SH3GLB1, ZNF280B, ZMYND8, MREG, ERAP1, HPCAL1, SEL1L, PRDM16, PI4KB, SNTB1, SPATS2L, TRRAP, CUL3, TRPM6, NFKBIA, KIF18B, CSRNP2, BACC1, LILRA2, KAT2B, SYK, E2F6, RRM2B, SECISBP2L, TFEB, ZFYVE27, SLC23A2, TRIM24, SP110, ARL4C, MCM7, CKAP4, ZNF395, SYNM, MCOLN3, LIFR, DICER1, LEF1, CCNT2, MPEG1, SCAMP2, TRIM9, UNC119, WNT7A, EPHA2, LSAMP, FKBP5, USP38, GALM, SYNGR2, GATA3, XPO6, PIAS2, MYBBP1A, DUSP5, GSN, FAM81A, NLGN2, TEF, ZNF831, IGDCC4, SLC43A1, SYT11, LAMB3, ITGB7, LZTFL1, TFDP2, LRRC59, MAPK13, GBE1, SVIL, PRDM1, PAPLN, MIER1, DCBLD2, C18orf54, NSUN4, CALM1, ANKRD44, FGF11, ARHGEF28, PICK1, NET1, FRRS1, TTC24, CD86, EYA3, PLXND1, SYNPO, GTPBP4, ZFAND2A, ERLIN1, SCN11A, EFHD2, NOVA1, DPYD, DEPDC1B, DPYSL2, PDLIM1, FLOT1, HLA-DQA1, MAP3K1, UBE2Q2, SURF4, ARHGAP25, PCMT1, TRIM71, CCDC17, FAM91A1, APOBEC3H, RAB10, FIGN, POU2F1, EXD3, ISG15, MAPRE3, EPHA4, SSR4, STOM, MAK16, ITGAV, SETD6, PCDHA13, ZBTB18, HYAL2, TBXAS1, KLHDC8B, USP48, MPP7, EIF2S1, EDEM2, PHTF2, HMGA2, ISG20, TGM2, EMG1, SPATA2, STT3A, PTGIR, RUFY4, NEO1, PAFAH1B2, CTSH, ACOT1, PAFAH2, EIF4EBP2, FAH, BID, PHB2, NEIL3, MOK, NFKB2, GCA, FAM217B, C1orf162, GALNT18, KYNU, ADO, NCAPD3, PRMT6, GIMAP8, PAFAH1B1, TOP1, NR1D2, DSTN, AGPAT4, SNN, DCAF17, DIP2B, CD244, TNS1, SEMA4B, SRGN, RNF44, PIK3R1, ZNF710, LAMP3, SPIRE1, BTLA, USP8, ENTREP2, NRROS, DYNC1LI2, DUSP23, GGT1, IFNGR1, SENP2, LCAT, PSAT1, MIMS1, GOT1, SIGLEC10, YRDC, RAB30, RMDN2, BDP1, TFCP2, PPFIA4, PDF, TIMD4, LOXL3, MDM4, BLCAP, MAPK12, IFIT5, IFIT3, SHISA5, PCP2, TMC8, CD164, NCAPG2, SNX25, PARD6G, HNRNPAB, EZH2, UACA, PRKAR2A, FRAT2, ROBO1, LIMK1, NUCLEOLIN, DNAJC4, GRAMD1C, RORA, ZPBP2, SRXN1, SMTN, RASSF2, TPRG1L, SPICE1, E2F8, MYH9, NOP58, CHSY1, NCAPH, NETO1, PACS1, PARP1, RGS20, DTL, SYNGR1, PLCG2, LPL, PTMS, P4HA1, LAMP5, CCDC85B, PRLR, ERAP2, SLC39A3, IL23A, ST6GALNAC3, PDIA4, HMCES, GREB1, SLAIN2, MXRA7, TSC22D2, CDK19, LBX2, RGS14, ZNF607, RHBDL1, RAB27A, TNFRSF1B, DDX3X, HLA-DRB1, RAD51D, PAM, NINL, HM13, GLIPR2, INO80, GPATCH4, RNF207, RBM3, CADM1, PALD1, GMIP, TMC6, GBP2, RCC1, RGPD8, LPXN, ZNF300, CD22, CD9, LIMA1, TTK, DUS2, PAPSS2, LRRC14, DNAJC1, NEDD4, PCDHA8, RPL13A, IKBKB, GLUL, MYD88, CPPED1, MERTK, CAT, MNDA, YOD1, PEG10, PFKFB2, CHIT1, SH3BGRL, CARM1, MGST3, USP33, ABCC5, PGF, CMKLR1, RBM17, ZNF226, TUB, ZNF699, ETV7, ELOVL2, ENOX1, DPP4, ADAM8, LMO2, BRCA2, LPCAT3, AHR, GCC2, TMEM100, ARSJ, SERPINH1, ZFP3, TNFAIP3, FZD6, ACSS2, ZNF486, LACTB, CD226, RPS6KL1, STAT1, PTPRF, RLF, CYBRD1, EXT1, GAR1, NSUN2, NPAS2, FAIM, TNPO1, ACO1, FILIP1, LRRC8D, PISD, CORO1B, ACTR1B, GRIK4, CFL2, TNFRSF18, SLC25A33, EMC10, FGF2, PAOX, NAAA, LACC1, SLC7A5, ZNF436, KPNA2, LGMN, SLC35D1, PCDHGB6, IQSEC1, DIP2A, OSGIN2, SIRT7, RAPGEF2, KIF7, SEC24A, PICALM, CPT1B, HSPD1, NME4, CAMK2D, BIN2, MIA3, GLRX3, LIN28B, CNEP1R1, FLYWCH1, ENTPD2, TSG101, TANC1, YWHAG, DPP7, BCL7A, GPR15, CTSC, HNRNPF, FSBP, FXYD5, FAM24B, CLDN1, TNIP1, HSF4, STAT5A, FASTKD3, WWC1, FOXN2, IL12A, EYA4, ACVR1, LRCH3, PIK3CB, MLEC, ACADSB, ARFGAP3, ARHGEF10L, ZNF462, ITGB3, CPA4, EDEM3, BTF3, RGPD5, LIMD1, SIRT5, KLHL20, PKP4, RARB, SIK1, ESCO2, CCR7, ETV5, NFYB, FAM168A, ABCA1, PPP3CB, DUSP7, USP46, NPLOC4, NXPH4, BBX, PACS2, FSIP1, BCL11B, TMTC1, PIGR, PKN1, SEC23B, FBXL20, FRS2, VDR, RNF139, ONECUT2, HLA-DQA2, PLXNC1, PPP1R2, FMNL2, MORF4L1, DBT, ALDH1B1, CMBL, GALE, CAMLG, MYCN, MAP9, MED15, DBI, PCDHA1, MAN2B1, ESR1, IBTK, MARCKSL1, LUZP1, PPAN, FBXO3, PPIL1, TMPRSS3, PDIA5, COTL1, WNT3A, CEP128, WDR86, ACP5, PDCD5, MIDN, LHPP, PNOC, SALL1, DLG2, KLHL2, TK2, KCTD1, PHACTR2, FAM117B, PRDX2, PDLIM7, MAP7, CEP104, RAB12, ANKRD33B, MCM3, FANCI, PRKACB, HS1BP3, SLAIN1, CPNE3, GAMT, RUNX1, RCBTB1, CNIH4, UBAC2, PITPNC1, BTG2, SMCHD1, LCLAT1, KLHDC10, RELT, NME6, NME2, ADK, C16orf54, ATG9A, CYP7B1, WNT10A, GMPR, MS4A1, DENND1B, BTBD3, USP7, CHST3, RAB11FIP1, PABPC4, SLC16A3, CLCN3, PBK, CES4A, GLB1L, RSAD1, RPS5, ID4, RAD9A, ASNS, DAZAP2, ZNF71, KIAA1549L, ZNF426, UBE2D2, BAK1, P4HB, NCEH1, CBX4, PLK2, NFAM1, HADHB, NUDT19, PPARD, PLD1, CAMK1D, UBXN4, GPR137B, ASS1, TRPC3, SLC16A9, JUP, DTNB, KIF5C, ZNF853, ZNF112, CCDC28B, FLNB, SRPRB, ARF6, PNN, AMFR, IL16, RGS17, ISYNA1, GATAD2A, RANBP17, NETO2, G0S2, NLE1, RPL36, EID1, ZNF507, ANKRD28, UBA7, LDLR, DSG2, FRMD6, PTPRC, UBOX5, ZNF268, NR2F2, VCP, PRKAA2, ALDH2, MYLIP, IL21R, TP53BP2, DOK2, ALDOA, TNFSF4, MYH10, CDK5RAP3, AKTIP, ASB2, SREBF1, CTH, HSPA14, SMURF1, HLA-DQB1, NTNG1, SCAMP5, ANO5, PCSK4, EPN1, RPL41, ADORA2B, NEK2, UGP2, SH2B3, DMXL2, TMEM208, CHCHD10, TIAM2, DENND5B, HSPB1, DTX3L, STRADB, PCTP, ING3, ACAT2, IER5, COL1A1, CDC16, LMNB1, LIAS, CNKSR1, FKBP4, NCF1, FERMT2, NBPF3, SRSF7, UBIAD1, EPHB1, LAPTM4A, ACSL3, MGST2, KIAA0513, SLC27A4, ZNF644, SATB1, CENPN, TRIQK, SLC25A37, HSP90AB1, GART, ZNF358, PHC3, RAB5A, FUT1, SAPCD2, PLEKHA1, PPFIBP1, USP22, ZNRF3, TUBGCP4, SLC35E3, TMEM70, MSH3, GNB4, PCGF5, GMPPA, KIF15, ANP32E, ZNF622, TXNIP, BANK1, PAQR6, RASSF6, ZBP1, DVL3, TPM2, CCDC15, N4BP1, POFUT1, NDEL1, DNAJB1, STAP2, WDR82, MRC2, CAMKK1

Column: 41587_2023_1934_MOESM3_ESM.xlsx-Supplementary_Table_3-Unnamed_3
Genes (1581): NLGN2, PDCD5, ZSWIM6, GSTM3, SPIRE1, AIM2, CBX2, TTC23, PERP, HS1BP3, RNF213, GALNT7, LMO7, TAGLN, CALR, ALDH6A1, IMPACT, AGPAT5, CAMK2D, GPRC5C, ACSL4, TMEM216, FAM168A, KHSRP, SYNPO, CLIP1, STOM, PCK2, TK1, KIF1A, KBTBD8, NUB1, LAPTM4A, FLT1, FASTKD3, SATB1, RBL2, PDIA5, SEMA7A, PRKCD, FLOT1, ZFAND2A, RUNX1, CD74, FBXO3, TMED10, ARL2, SDC4, NTNG1, WDFY1, CPPED1, BAZ2B, ELF1, ZNF217, USP18, L3MBTL2, WDR3, UBOX5, SLC3A2, ADO, DENND1A, CD226, SYPL1, SUPV3L1, FNTA, ZBTB47, PRSS16, MGST2, FAM114A1, UBASH3B, SETD6, DOK2, GBP2, SIX3, GLRX, NCAPH, NETO2, TPBG, TNPO1, PAQR6, GINS1, NEDD4, CNKSR1, KYNU, HSPD1, GAMT, SSBP4, HSPA14, CIC, KDM4C, SND1, IL4I1, KIF15, TNFRSF18, NFKBIZ, CNIH4, LPXN, FSBP, ARPC2, SIK1, RTN4, MZB1, SPCS3, NUSAP1, RLF, CEP128, SLC25A32, GLB1L, DPP4, MNS1, METRNL, LMNA, SOS2, COLEC12, PCTP, TRIM3, NUDT19, DUS3L, MAN2B1, EFCAB12, ANK1, SMAD7, GNPTAB, SYNGR1, TIAM2, HEXIM1, MRC2, RAD9A, SLC7A1, TOM1L1, IFIT2, STAT3, PRKAR2A, ANKRD33B, ACSS2, RSAD1, PABPC4, TNPO2, HLA-DQA1, SLC16A9, RHOB, WWC1, RNF122, GMPR, SRI, FMNL2, CTSC, ANKRD28, EVI5, CACNA1D, PIGR, SPCS1, MIER1, DNAJB11, HPCAL1, CCDC28B, C18orf54, DBN1, SVIL, SYBU, DNAJC3, KLF11, GAR1, NUCLEOLIN, LHPP, NOL8, LEF1, RPS6KA5, CHMP4B, LPAR5, MNDA, TMEM107, NR1D2, CAPN1, SOS1, ABLIM1, RPL13A, CHORDC1, FAM13A, PDGFA, CEP55, GPR52, HSPA4L, WNT10A, DDX49, BRCA2, ARID3A, GTPBP4, ZNF300, GRPEL1, JUP, DLEC1, BCAT2, HSD17B11, GBE1, PTGR3, MKNK2, DOCK8, CEP104, ST6GALNAC3, SBF2, SOX4, ACOT7, SNX25, FAM169A, GPLD1, TMEM208, IFI44, SESN3, KCNK1, CDK5RAP3, MCMBP, CEBPG, C4BPB, ZNF829, C1QL3, CCDC88B, ESCO2, RPL37, GATM, UBE2D2, PHF11, LRPPRC, BMF, EPB41L2, OAS2, TNIP1, CHFR, SYK, ORMDL3, DAAM1, SFXN3, ADK, COCH, TMEM70, RBMS1, STX1B, ARAP1, SP4, RNGTT, MARCKS, ENTREP2, LMNB1, CAB39L, GMIP, MAT2A, SMAD1, MRPL15, RAP1A, DENND1B, MYBBP1A, PPARD, STRIP1, PI4K2A, GRHPR, SPRED2, PLCXD2, NXF1, MEGF9, STRIP2, SRGN, PKP4, MLLT10, GSN, IRF1, SLC67A1, VCF1, UPB1, KRABD3, APPL1, BCAR3, RUVBL1, TFEB, JAM2, CYP7B1, RAD51C, SSTR2, PACS2, EXT1, RHOD, EIF2S1, LRRC4C, RRAGD, E2F7, GALE, PLK2, LHFPL2, SIGLEC10, ITGA5, STRADB, SOX9, BCAT1, SCD, KCNA3, PKN1, STK10, CENPN, PAN3, SLC27A3, CMBL, ZNF112, ARFGAP3, EHHADH, HIF1A, LILRA2, KCNN4, GINS2, SLC10A7, PDF, TICAM1, CCDC9, DYNC1LI2, SMARCA2, SLC43A1, SPRY2, LDHA, ORAI1, ENOX1, PLXNC1, GALNT3, MSMO1, G0S2, EXD2, RFTN1, EPS8, PRDM1, SIRT5, RRP12, KLHL15, SENP1, NSUN4, NOTCH2, COLGALT1, N4BP1, BMPR2, ENTPD2, PRKCZ, LETM1, SEC61G, AMOT, CD69, NOP58, ELL2, EDEM2, ZNF354A, MBNL3, ZNF154, NDUFV3, RGPD5, PABPC1L, IQGAP2, LCK, MERTK, NEIL3, PTCD2, GRIA1, FKBP2, FKBP5, MAPK8IP3, LMO3, PAOX, CDKN1B, LTBP4, SMARCA5, MAP1B, CAMLG, SERINC3, SRSF7, SLC7A5, RMDN2, MYL9, CCDC71L, SLC38A1, KIF5C, WASL, ACAT2, ULK2, TECPR1, DNAJC4, BRD3, LAX1, RPS7, HERC6, DDHD1, OXR1, FLVCR2, PHF10, RRBP1, NUP210, ATM, SLC25A33, PTDSS2, ZBED8L, RRM2B, MCM7, LAPTM5, PPP3CB, KIAA0930, LONP1, CD2AP, PBX3, TECPR2, EYA3, TTC24, ZNF486, ZBTB32, DAZAP2, IFIT1, RGS20, CASP6, PARP1, LITAF, E2F8, TBX21, CCHCR1, IL16, CPT1B, ERAP2, RGS17, HSPA12A, CCT6A, LINGO3, PARVG, SMCHD1, PSAP, TFDP1, DEPDC1B, DUSP5, ENTPD1, GALNT2, CELF2, PRKDC, PACSIN3, EZH2, PIK3R3, SLC2A3, CPS1, LRCH3, SDF2L1, DSTN, NXPH4, GFI1, ADGRE2, KLF13, LAMB1, IL2RB, MAN1B1, POLRMT, CD22, DNAJA3, ARHGEF28, MYH10, CD82, RBM3, SLC37A1, FABP3, PPP1R3B, P4HA1, LCAT, CEP135, GLUL, RSL1D1, JARID2, PRKACB, ZNF622, TTC39C, TMBIM6, MAN2A1, ZNF436, SNX4, ASAH2B, APP, UMPS, SAPCD2, PRLR, NFAM1, RGL1, PRKD2, VOPP1, USP13, CES4A, VPS37B, DNAJA1, MREG, PHKG2, ALDOC, PDLIM7, RNF111, KLF2, HYAL2, NR4A2, SEMA4B, HECTD2, EMX1, ARHGAP25, HSPA5, TRAF6, LZTFL1, NLRP2, ZNF697, CD9, NCEH1, CERCAM, MPEG1, DENND5B, TUBB2B, NETO1, DMC1, SLC16A10, UNC119, SYDE2, ZNF284, LACC1, NATD1, DSG2, S1PR1, GYS1, C1orf162, NACC2, FCRLA, SLC39A11, TAP2, FKBP1A, PITPNC1, CGN, BCAS4, BMI1, FAM24B, DNAH17, CD244, RAB27A, AP1S2, HSPG2, FOSL1, ENTPD4, PIK3R1, AAK1, ITGAE, RELL1, NAT10, ZMYND8, ELOVL5, ZFP36L1, BRWD3, ISYNA1, STMN1, MBD4, MSH3, ADCY1, CNN3, ZNF607, ANO5, ANP32B, KIAA1217, CR1L, UBR5, PXK, DDX21, STK38, CEP350, STAM, NECAP2, KDM5B, ZFAND5, RGPD8, SNN, DNMT3A, MYO1B, DKC1, NAAA, STAT5A, ZNF853, STMN3, KHDRBS1, TK2, LIAS, SLFN12, CD59, EPC2, SLC15A2, LAMA5, PLEKHA1, ICAM1, PLS1, SLC27A4, PRKCB, GOLM1, ZNRF1, AP3M2, DIMT1, PIGL, WSB1, PGF, PYCARD, WDR33, BCAS1, MARCKSL1, HMCES, INSR, MAP10, EXOC6, ERLIN1, PDIA6, CBX6, CCDC85B, MANF, TTYH3, DNMT1, CCDC126, RGS2, HSPA8, PTMS, HSD17B4, NAGK, DBI, ATOSA, NRXN3, SESTD1, COTL1, XPO6, MCCC1, CEP152, LAMP3, FKBP4, RCC1, GRIK4, FUT1, TAF4B, KLHL28, RHOA, KCTD1, E2F2, RAB11FIP4, PTTG1, TFDP2, HSP90AB1, HERPUD2, UAP1, NANS, PISD, RPL36, RNF180, AGPAT4, ZNF518B, ITPR2, ZFP3, RELT, BID, FRK, RNF207, SHISA5, STK17B, TRIM7, JOSD1, TGFBR3, LAMP5, PTPN6, RPN1, TMEM87A, RHPN1, PSAT1, IL15RA, RIMKLA, HYI, SRPRB, PTPRN2, KLF9, DTNB, ENPP5, KAT2B, FBXL5, ZNF462, BTBD7, ZFYVE27, BTAF1, PIP4K2A, SOCS1, ALDH7A1, TMF1, EIF4G1, OSTM1, CMKLR1, NLK, ADPRH, NT5DC2, LONRF1, SMTN, STAG3, RPS26, S100A4, HLA-DQA2, VEZF1, EML4, IFI6, ZMYM1, FRAT2, LMCD1, HOMER1, ACACB, MRPL57, GMEB1, FRRS1, FAM81A, METAP1D, HYOU1, CPXM1, GNB5, DMXL2, ACP5, UACA, MCM3, VPREB3, GMPPA, OSGIN2, ALDH1B1, RAB14, RAB12, CAT, EFCAB13, ADGRG1, SERPINB10, RIMBP2, TRIQK, PCDHGA6, MAP3K12, PPM1A, UBIAD1, ALCAM, SLC12A4, TRIM24, FGFR1, LMO2, NRROS, FILIP1, SACK1D, TXNIP, ADISSP, ZNF214, COXFA4, CCND1, DCHS2, SLC12A7, PLXNB1, DBNDD1, LRRC14, SLC2A13, ZNF334, IL21R, RGS14, ZNF395, TMC6, MCM2, GPR15, RBPMS2, UGP2, POU2F2, STX7, RPL41, TTC8, ZNF831, SIRT7, ARIH2, MOK, CASK, SLC16A3, PRDX2, CETP, LONP2, DSTYK, TNFRSF1B, SDHAF4, MOB3A, SP140, NDUFS5, ZNF790, CHPT1, GLIPR2, SSTR3, TUFM, ZC3H12C, CSNK2A3, SOCS3, TMEM156, DTL, ZNF823, KIAA1549L, RAB11FIP1, RNF44, RASSF6, SLC23A2, MBD3, PCGF5, NCAPD3, SECISBP2L, NUS1, PREX1, SH3BGRL3, COL9A3, CNOT7, TBC1D12, GGT1, TOR3A, TTLL12, RB1, AHR, TAF3, SLC12A8, CASP3, DNAJC6, EXOSC10, TPRG1L, SETD7, PICK1, CLIC6, HSP90B1, TRIP10, MCM6, TIMD4, ANKH, SLC12A9, USP22, PRKCH, GORAB, RPL24, RCC2, MRPS10, RAP2C, SEC61B, MCL1, MCEE, RBM43, LIN7A, EPS15, RYK, DCUN1D1, TMC8, GAB1, PHF19, BNIP3L, FOXP1, IFNGR1, OSBPL3, HLA-DRB1, MGAT2, MBNL1, PLTP, DNAJB1, ULBP1, ZNF677, KIF18B, SP110, BOD1, CDT1, LRRC8C, TNFSF4, SBDS, FKBP11, EEIG2, CD47, C1orf115, COL5A2, ZCCHC3, SLC6A9, PTGIR, PLAT, LIN9, HNF1B, ETV7, TRAF3IP2, DUSP23, LLGL1, SRPK1, HSPH1, FUT8, RACGAP1, SEMA6A, CAMK1D, ACTR1B, PHB2, MTHFD1L, NR3C1, APBB1IP, THUMPD3, ZDHHC4, STAT1, PNP, SGK1, CCS, ZNF681, PDE12, DCAF5, SPTY2D1, SEC24A, ST7, SPICE1, PDLIM2, LTBP3, SSR4, ARF6, DTX4, ALDH2, KLK1, EMG1, CHD1, ARHGAP27, BACC1, GNB4, ITGB7, DDX3X, APOBEC3H, GLS2, ZNF625, FANCI, ZNF528, VIM, BAK1, CPNE3, PPTC7, TOX, SEC11C, PDCD11, CD70, DEK, LOXL3, UBAC2, BTG3, KIF23, GOT2, CERS6, UBXN4, CAPG, RBM17, MAPK1, BTK, BTLA, SLC39A3, IL1A, RAB8A, STAP2, TXK, TNFSF10, TNFSF9, NCF1, LPIN2, MXRA7, LAMB3, KLHDC7B, NPR1, GALNT18, EIF4E3, MCM5, TOP1MT, FAH, POLR3D, LIMK1, BLNK, P2RY11, PLIN3, KLHDC8B, MAK16, PHACTR4, FLYWCH1, HOXC4, ULK1, MYD88, KIF3A, KCNIP2, WDR43, KIF7, TRIM65, CTNNA2, PTPRG, TOR1A, SERPINE2, OTUD7B, SMAP1, CSF1, CHST3, MYO1E, AASS, KPTN, TBX15, PPP1R11, TGM2, GATA3, FOXO1, PCP2, LTBR, PIK3R5, PTPRJ, SIPA1L1, PLEKHG7, KIF13A, TUBGCP4, MX1, BUB1B, FAM3C, HSF4, CKB, NR1H3, ANKRD44, NAALADL1, MMD, MEF2A, NET1, PRMT6, ZNF470, MCOLN3, GIMAP8, SLC25A37, RFC3, CCDC85C, KLB, RPS28, MS4A1, PYROXD2, MSN, PSIP1, AMFR, DTX3L, PLXND1, PDIA4, MYO1G, MEF2D, GPR157, STARD13, TET3, IRF4, SV2A, TAX1BP1, BLVRB, FJX1, TTC27, TRIB2, NINL, KCNMB3, IGSF3, SEC22B, DPP7, WBP1L, HLA-B, DCBLD2, ANKRD40, RYBP, GLIS3, ADAMTS16, PTEN, PDE6B, MBNL2, CCDC167, LST1, SYNM, TNS1, SHROOM3, EPM2A, DNA2, ZNF358, KLHL42, ARRB1, MRPS33, NIN, TBXAS1, IGF2BP1, INO80, MAP4K4, KIF24, RBM15B, ZNF710, PPAN, ETV5, MTMR10, SPRYD4, IRS2, MGST3, DLGAP5, MAPK13, ETS2, GALM, MTMR9, PPP1R15B, MRM1, CNNM1, CCDC17, CCL22, TUBB2A, SEC24D, PGRMC1, ARRDC3, SNX2, ERMN, FSIP1, SLC25A17, KDM3A, ZBTB34, TPM2, PLAGL2, HBEGF, RIGI, HSPB1, NUP43, IFITM3, ARHGEF10L, RPN2, PIK3CB, SLC4A8, PMPCA, PAWR, HLA-DQB1, POLR3B, PPFIA4, SHCBP1, ACADVL, NCAPG2, XPO1, RAB21, PBK, SLCO4A1, NBPF3, SETDB1, AURKA, ACADSB, CCDC78, ATP7A, ARHGAP17, DIP2A, TEF, CELSR3, CORO1B, GPATCH4, MIS18BP1, CLNK, SHF, CARD6, HADHB, SLC35E3, PFKP, FGR, BIRC7, MYBL2, ERAP1, SGPP1, GMPPB, CHIT1, P4HB, CAV1, EXD3, GID4, CPOX, AKAP12, SIRT1, CREBRF, MBD2, CLUH, ADAM19, NCAPD2, IQSEC1, PIK3C2A, CBX5, PXN, TP53BP2, NLE1, TFCP2, CRTC1, RPS6KL1, LIPH, ABCE1, SYNE3, MED15, LRP5, UTRN, CST3, ACSL3, NSUN2, ABHD8, CD80, EVL, CCNB1, LILRA4, LACTB, TMCC3, PAFAH2, DUSP14, PHLDA1, B4GALT1, CAMKK1, SAE1, FLNB, IFT172, DCAF17, SSX2IP, MTMR6, CKAP4, RDX, AOC3, HECA, PCSK4, WDR12, ASPH, HEATR1, NHSL1, EPHB1, RAD51D, LPCAT3, TMPRSS3, CPD, MPP7, LSAMP, ZGLP1, EEF1A2, PTPRC, SNX20, C17orf58, F11R, CC2D2A, SKAP2, SERBP1, ROBO1, HNRNPAB, ZBTB33, ZFYVE26, EDEM1, BAIAP2L1, RCOR2, CAMSAP1, HID1, BTF3, ASB2, RPS16, SAXO4, PAM, EPN1, ASS1, LMAN1, EVC, PACS1, POLD1, FBXW7, RGMB, C2orf76, TRAK2, VLDLR, TCF4, ALDH1L2, CCNG2, PFKFB2, PHGDH, NSMAF, L3MBTL3, DPYD, GFOD1, CIDEB, GOSR1, ABHD17C, CROCC, POU6F1, ZNF629, ENGASE, BEND4, UBE2J1, TFR2, SYNE1, BIN2, SRXN1, CALM1, BTG2, FAM174B, NOL4, CSNK1E, NCF4, PER2, CCDC152, BSG, POFUT1, LYPLAL1, PPIB, TPGS2, PDE6G, EIF5, DPYSL2, TANC1, NPL, DOK3, HEY1, HK2, MAP2K1, LZIC, UCHL1, ZFYVE1, GAS7, ACAA1, GCLC, TRAPPC2B, PDLIM1, DDOST, NEO1, RECQL4, CDCA7L, TP53INP1, KPNB1, ZFP91, PAG1, ABCA7, NTN1, NFKB2, HMSD, ARHGEF11, CCDC88C, SNX24, UROS, GNG11, LAG3, PNN, TOB2, ZNF71, AK4, DNAJB2, ACAT1, FXYD5, GDAP1, ROBO3, SFMBT1, NME2, ISG20, TMOD1, MCTP1, GRAMD1C, CPEB4, PUM2, IRAK3, SREBF1, INSIG1, DOCK9, ACER2, AMPD3, PPIL1, HM13, MVP, PAFAH1B2, FBXO45, OPLAH, MYH9, ZBP1, CTH, SURF4, SPRED1, ZBTB18, TBCD, ALKBH2, NOLC1, FCHO2, RAD23B, MAPK12, CFL2, WRN, XRN1, DNAJC1, FARP2, OXER1, TTK, UBA7, LDLR, PPM1G, ZNF594, CCND3, MAP3K4, NABP1, ZNF234, PRICKLE2, GPRC5A, CTBS, GDPD5, PLD1, OAS3, PPFIBP1, USP7, EHD4, DUSP7, ALAS1, ANKRD13C, CDYL2, GNA13, PAPLN, MAP9, KIF3B, GANAB, ASMTL, FBN1, PCDHGB3, GLRX3, SLC5A3, GCA, LARP1, ZNF275, GSTP1, RLIM, PLXNB2, LBX2, DAPP1, EHD1, PTGR1, MACF1, TXNDC11, RNASET2, USP28, PTCH1, RAB15, ESPNL, PI4KB, RAB3D, PCDHGB6, ABHD6, CCSER1, ERP44, SLC25A36, BANK1, GADD45A, FNDC3B, TMSB4X, PIM1, PLCG2, BIK, IFIT5, INPP5F, BLVRA, DGKD, ISG15, HNRNPF, LIPG, LGALS3BP, AIFM2, SH3RF1, SEC23B, FCGR2A, SLC10A5, ACTL6A, RALGPS2, RSAD2, NPNT, SLC4A7, SERPINB9, IDH2, NEDD4L, PRKAA1, SOD1, GART, IGF2R, ZNF165, INSIG2, IER5, DBT, RPS5, CD86, NRBP1, VCP, RALBP1, KLHL2, C1orf198, RGS12, ZNF606, PIP5K1C, CDC16, PNOC, UBLCP1, CHAC1, CFLAR, DIP2B, OGFRL1, MARS2, IL23A, ADAM8, MYCBP2, GSAP, MCM4, NDFIP1, FBXL20, FAM117B, PIAS2, SH3BGRL, DNAJB9, FAIM, RTKN, ATP13A3, LPGAT1, ALPK2, HOXB9, LRIG3, BHLHE22, MAPKAPK2, BASP1, KIFC1, ZBTB5, FEM1C, MANBA, HSPA9, ITGB2, TBC1D8, MMP14, MFHAS1, MYO19, PARD6G, GLT1D1, LMBR1L, TNFAIP3, KLHL25, SMC1A, BBS5, NOP56, SCP2, POLR3E, SYT11, SPATS2L, FABP5, DNMBP, OR2T3, CADM1, ALDOA, ING3, ARB2A, ZNF699, FAM107B, UGGT1, ZBTB4, SLC7A11, NFKBIA, NPM3, SCN11A, USP48, GCN1, TRRAP, ELAC2, ZNFX1, ZMAT3, BCL9, WNK1, CTSH, GAPDH, RAB4A, LPIN1, DLG5, ATG9A, CCDC15, CCR7, MYO15B, RCOR1, PAQR8, STT3A, CPEB3, TMEM64, SPNS3, DUSP1, AFMID, CD38, LGMN, IFIT3, RHBDL1, TSPAN32, CLSTN3, PKMYT1, SYNGR2, RHBDD2, TMTC1, TRAF1, TBL1XR1, PAPSS2, ZPBP2, SEC62, ZNF219, WDR86, DDIT4, GNPDA1, C16orf54, ATP1A1, PMAIP1, ZNF226, RAB10, NOL4L, GIMAP6, YOD1, RUFY4, TRIM9, IVD
